Source: Rummagene, which extracts columns of genes from supplementary tables. Genes are given as human symbols even where the study used another organism, and not in the table's order.

Genes (101): RGS9, PDE6A, TTC8, WDPCP, MKS1, MFRP, PRPF6, FSCN2, CERKL, MYO7A, CNGB1, RGR, MKKS, ABCA4, JAG1, MERTK, ATXN7, RPGRIP1, MAK, RLBP1, WDR19, CFAP418, GPR179, CEP290, DTHD1, SNRNP200, SPATA7, NPHP4, CNGA1, GRM6, PCARE, EMC1, PRPH2, PROM1, KCNV2, RPE65, CNGB3, NPHP1, PITPNM3, USH1G, TSPAN12, OAT, SAG, BBS1, RPGR, CC2D2A, NMNAT1, CRB1, TUB, NR2E3, NDP, IMPG1, EYS, RP1, CDHR1, USH1C, ABCC6, PEX1, CLN3, COL11A1, CFH, PDZD7, KIAA1549, LCA5, SEMA4A, RBP3, TRPM1, VCAN, ALMS1, EFEMP1, CDH23, TULP1, CACNA1F, LRP5, UNC119, CNGA3, RIMS1, ADAM9, MTTP, PCDH15, IFT140, ZNF423, CLRN1, ADGRA3, CSPP1, RPGRIP1L, RHO, WFS1, RAB28, HMCN1, ACBD5, FZD4, PANK2, RD3, BEST1, RP1L1, ADGRV1, USH2A, GRK1, CACNA2D4, CYP4V2
Column: pone.0108721.s001.doc-0-3
Caption: 2014. All remained variants of 30 arRP/spRP patients were summarized in Table S1 in **File S1**  Supporting Tables. Table S1, All rare variants of 30 arRP/spRP paients of this study, focusing on 212 retinal disease-causing genes registered in the Retinal Information Network (https://sph.uth.edu/retnet/). Table S2, CNGA1 primers and PCR conditions. Table S3, Haplotype analysis of four retinitis pigmentosa patients with CNGA1 mutations.(DOC)  Click here for additional data file

Paper: PMC4182560
